Gene lists read by software from the paper's tables and supplementary files (Rummagene). Names were converted to human gene symbols, whatever the organism studied; row order is not kept.

Genes (26): MECP2 DNMT1 MBD4 ZBTB38 DNMT3L MTR MAT1A MAT2B CTCF MBD2 MBD3 TET2 MTHFR ZBTB4 MBD3L1 MTRR UHRF1 TET3 DNMT3A AHCY MAT2A SHMT1 DNMT3B TET1 BHMT CBS
Column: v1.xml-Table_3-GENE

Genes (27): MAT2B CTCF ZBTB38 BHMT MECP2 MBD3L1 MAT2A MAT1A UHRF1 TET3 MTHFR MBD2 MTR TET2 MBD1 SHMT1 AHCY MBD4 MBD3 DNMT1 ZBTB4 DNMT3L DNMT3A CBS MTRR TET1 DNMT3B
Column: v1.xml-Table_4-Seminoma_cases_N_4_529_vs_controls_N_27_693; v1.xml-Table_4-Unnamed_3

Paper: PMC9444936
